Source: Rummagene, which extracts columns of genes from supplementary tables. Genes are given as human symbols even where the study used another organism, and not in the table's order.

Genes (11): ALKBH5 FTO METTL3 YTHDC1 YTHDF1 METTL14 YTHDC2 YTHDF2 YTHDF3 WTAP ARC
Column: Table_1.xlsx-Primers-Gene
Caption: synthesized by Tsingke Biological Technology (Beijing, China). The sequences of primers are shown in **Supplementary Table 1**  The sequences of primers used in the experiments  Click here for additional data file

Paper: PMC9084913
